Paper: PMC8913576
Gene lists read by software from the paper's tables and supplementary files (Rummagene). Names were converted to human gene symbols, whatever the organism studied; row order is not kept.

Column: fcell-09-815895.nxml--Host_gene; Table1.DOCX-1-Host_gene
Caption: the more convincing the results will be. A total of 57 circRNAs were identified (**Table 1**)  The basic information of 57 coding potential circRNAsRAD23BZKSCAN1REREFOXK2RUSC2SETD3BANPRREB1NDUFA10PRELID2USP10CSNK1ECDC14BHIVEP3PTPRMKCNH1TBC1D14PICALMPIK3R3GABPB1RYKSTX6PTP4A2PTPN14DHTKD1FAM53BRAC1BACE2ACSF3ATXN10LNPEPHECW1SPTAN1CD97ITGB5LDB2MID2TUBGCP3TRIP12ETFAPRDM5C9orf5ZNF532VDAC3NBEAMRRFFLI1MAPKBP1SPECC1TADA2A
Genes (49): ACSF3, ATXN10, BACE2, BANP, CDC14B, CSNK1E, DHTKD1, ETFA, FAM53B, FLI1, FOXK2, GABPB1, HECW1, HIVEP3, ITGB5, KCNH1, LDB2, LNPEP, MAPKBP1, MID2, MRRF, NBEA, NDUFA10, PICALM, PIK3R3, PRDM5, PRELID2, PTP4A2, PTPN14, PTPRM, RAC1, RAD23B, RERE, RREB1, RUSC2, RYK, SETD3, SPECC1, SPTAN1, STX6, TADA2A, TBC1D14, TMEM245, TRIP12, TUBGCP3, USP10, VDAC3, ZKSCAN1, ZNF532
